Gene lists read by software from the paper's tables and supplementary files (Rummagene). Names were converted to human gene symbols, whatever the organism studied; row order is not kept.

Genes (5): ABCC2, ABCB8, ABCA8, ABCB6, ABCA6
Column: pbio.1001945.s003.xlsx-Sheet1-ROS_and_Efflux-Related_Genes_2-fold_Upregulated_in_HMLE-Twist_vs_HMLE-shGFP_Cells
Caption: two cell types, several of which were ROS and efflux-related genes (Tables S2 and **S3**)  ROS and efflux-related genes up-regulated in HMLE-Twist compared to HMLE-shGFP cells. (XLSX)  Click here for additional data file

Genes (35): CBR3, PLOD2, ME3, LOX, ALDH3B1, PHYH, DHRS9, GLRX, LOXL2, QSOX1, P4HA2, ASPH, CRYZL1, STK25, AIFM2, PYCR1, MSRB3, CYBRD1, ERCC1, SELENOP, AKR1C2, DUSP1, ACOX2, NSDHL, ERCC6, AKR1C3, NUDT1, AOX1, HMOX1, SCARA3, AKR1C1, RDH5, DHRS2, CYB5R2, SCD
Column: pbio.1001945.s003.xlsx-Sheet1-Unnamed_1

Genes (5): GSTM2, GSTM3, GSTA4, GSTM1, GSTM4
Column: pbio.1001945.s003.xlsx-Sheet1-Unnamed_2

Genes (167): RAB3GAP1, NTNG2, NPL, SRSF3, TM4SF1, KLHL20, PLEKHO2, RASD1, ZNF852, CHD2, FOSB, N4BP2L2, MPZL3, PNRC1, CCSER2, FBXO32, ZNF703, CXCL2, TENT5A, DNAJB9, MAP3K8, ING1, PPP1R12B, PHLDB2, BIVM, TBC1D12, EGR1, BCL11A, CREBRF, CCL26, CDCP1, BAMBI, ARRDC3, RAD52, HOXA5, EGR2, EREG, RAB3A, TNFSF9, CDK6, FAM193B, RBM33, CCNG2, TRA2A, DIS3L2, ZNF280D, ZNF165, ZNF483, FAM43A, ZFAND5, SESN2, DEPP1, ADM, RSRP1, TGIF1, CPEB2, SOCS1, TSC22D3, RGS3, EEIG2, EIF4G2, DDIT4L, BLZF1, UBE2D3, KCNMB4, HSPA1L, IL6, VPS37A, B2M, KLRG2, PI4K2A, UBE2B, SPSB1, DEDD2, VEGFA, MYLIP, CALCRL, EMP1, GALNT5, NR4A2, NFIB, MBNL2, IP6K3, MAF, CLEC2B, GEM, PLK3, SKAP2, MMP1, CLK1, CBX4, HMOX1, FLRT3, OVOL1, PPP1R3C, MYCL, KLF4, PRDM1, KLHL11, PCDH18, HRG, NT5DC4, CXCR4, DUSP2, ADH1B, NCOA3, JMY, VPS13C, EED, C21orf58, MTBP, DNAJB1, ZMYM5, ARC, ZFAND2A, EID3, CTH, KLF2, ANKRD37, MXD1, DUSP1, ATF3, MMP3, WDR37, ELF3, HEY1, ZNF503, PSG4, DDIT3, PGAP1, LURAP1L, SPATS2, BCL2L11, HSPA6, FOS, PELI1, RASAL2, CXCL3, ZNF891, NFKBIZ, HIPK3, ID2, FNIP1, ZFP36, TENT5C, SF1, BHLHE40, CITED2, HHEX, PPP1R15A, C11orf96, ZNF669, QKI, RALBP1, RCSD1, DNAI4, DNAJB4, ZNF709, SCPEP1, CSRNP3, TEX19, SLITRK6, INSIG1, GDF15, KCNJ2, SIRT4, RGS2
Column: pbio.1001945.s004.xlsx-Sheet1-Genes_2-Fold_Upregulated_upon_Treatment_with_Menadione
Caption: and HMLE-Twist cells, respectively, with 44 genes being commonly induced in both cell types (**Table S4**)  Genes up-regulated upon treatment with menadione. (XLSX)  Click here for additional data file

Genes (144): FBXO24, KIF13A, WNT2B, ZNF462, PELI1, COTL1, OTUD1, MYBL1, ZNF280D, PCDH18, KMT5B, KLF2, ACTRT3, ZNF792, DCDC2, HSPA6, MARCHF11, FOS, RBBP6, FOSB, TRIM5, ARRDC3, ANKRD6, RGS2, C21orf58, PRIMA1, FDFT1, SRSF11, PLA1A, CD47, FNIP1, ATOH7, ZNF157, LURAP1L, PSG5, ZNF709, PSG4, ZKSCAN3, EIF1, EED, ZFP36, ITPKB, PRKD1, HGF, FOXG1, ANKRD22, NFKBIZ, VIM, CCNL1, ZFP1, ATP8A1, TIGD7, FOXA1, THAP2, GRHL2, NMT2, HERC4, TENT5A, OCIAD1, DIAPH3, SPRY1, CCL26, PRR5L, BCL11A, ZCCHC7, FNDC3B, CDK19, BEND7, CXCR4, RALBP1, KCNJ16, MAGEB4, NIBAN3, SYN2, RORA, SALL1, CCSER2, SYCP1, KCNJ2, ZNF483, VMP1, ABI3BP, TMEM100, RGCC, TMEM67, OSR2, PSMA3, EEIG2, EGR1, TCIM, DNAJB1, CFAP91, CHD2, PIP, CD200, MSX2, SYNE1, PPP1R3C, WNT6, PARD3B, RFX3, S100A14, ABCA9, BLTP1, CXADR, BIVM, ST6GALNAC5, SRSF3, GPM6A, THBD, KRTAP1-5, MMP28, KBTBD7, RNF17, ELMOD2, TMEM132E, GDPD1, CTCF, C12orf76, DNAJB4, ALS2CL, TLE4, PAIP2, LHX2, RASAL2, PDK4, TENT5C, MSANTD4, HSPA1L, BTG3, CPA3, EFEMP1, NDUFB4, TMEM74, KCNC1, ATF7IP2, MAP3K8, RUBCN, H2AJ, WDR37, EREG, COL3A1, PDE4B, CYP39A1
Column: pbio.1001945.s004.xlsx-Sheet1-Unnamed_1

Genes (39): ZNF483, FOS, ZFP36, PSG4, ARRDC3, CXCR4, PELI1, HSPA1L, C21orf58, EEIG2, HSPA6, NFKBIZ, FOSB, CCSER2, RGS2, ZNF280D, TENT5C, KLF2, DNAJB4, RALBP1, PCDH18, KCNJ2, PPP1R3C, EED, ZNF709, WDR37, CCL26, DNAJB1, CHD2, BCL11A, EGR1, MAP3K8, TENT5A, RASAL2, EREG, SRSF3, LURAP1L, FNIP1, BIVM
Column: pbio.1001945.s004.xlsx-Sheet1-Unnamed_2

Genes (142): WNT5A, GIPC2, LIFR, TCF4, AVPI1, LMNA, CDKN2B, PKDCC, CAMK1D, ADAMTSL4, CPT1A, GSTM2, SSR3, KHDRBS3, CATSPER1, CHN2, RAB24, LACTB, MN1, LMF1, TTLL1, HAS2, AOX1, DAAM2, PAM, SETBP1, LRRC49, LMCD1, PDGFC, PCDH7, ZYX, PRRT3, SIM2, FYN, RGMB, PI4K2A, PBX1, PTPRM, CACNA2D3, TOM1, TMEM44, RANBP6, TWIST1, SERPINF1, AXIN2, CBR3, RGS10, FRMD6, GRB10, PDZRN3, LAYN, PTX3, GRK5, ADAM23, PRRX1, CDK5RAP2, SQSTM1, FOXP1, SOCS5, KLF4, RASGRP3, LHFPL2, FCHSD2, CACNA2D1, GLIS3, TRAM2, TNFRSF1A, ANGPT1, TMEFF2, C1GALT1, FAM43A, LAMC1, FN1, BCL6, AK5, DDR2, DAP, GLI2, GCNT1, CDH2, EFNA5, SEC24D, PCDH9, UNC5B, RGS4, HMOX1, FAM13C, RCAN2, ECM1, CITED2, STARD13, TTC33, ADD3, KLF12, DAPK1, DUSP1, GSTM1, ABCB6, DCLK2, LBH, DUSP4, GPC6, KCNJ2, GSTM4, TMC7, SIPA1L2, SNX29, GOLIM4, FOXD1, DCN, VASN, FNBP1, MAML2, DPYD, TGFB2, CTSB, HIPK2, COL1A2, PYGB, SERPINE1, GZF1, TFPI, GSTA4, KLF9, RASSF8, ST3GAL1, NAV1, MTMR12, NR2F2, AUTS2, SAMD5, COL5A1, COL14A1, ABHD5, ZSCAN2, CDH11, GSTM3, GAS1, CEP70, ABCC2, S1PR3, CAVIN3
Column: pbio.1001945.s006.xlsx-Sheet1-Nrf2_Target_Genes_2-fold_Upregulated_in_HMLE-Twist_vs_HMLE-shGFP_Cells
Caption: up-regulated in HMLE-Twist cells compared to HMLE-shGFP cells in the absence of oxidative stress (**Table S6**)  Differentially expressed Nrf2 target genes. (XLSX)  Click here for additional data file

Genes (50): DNAJB4, GDF15, DIS3L2, IP6K3, CCL26, SPSB1, EGR1, CCSER2, MMP1, EGR2, EIF4G2, PNRC1, EID3, CPEB2, BHLHE40, BAMBI, ID2, HOXA5, TBC1D12, ARRDC3, QKI, ARC, PCDH18, MTBP, FNIP1, ZNF709, KCNJ2, ADM, PLEKHO2, CREBRF, ZNF852, INSIG1, CXCR4, PI4K2A, ZNF703, KLF4, SRSF3, FAM43A, CITED2, HEY1, ZNF891, DDIT3, EEIG2, GEM, DUSP1, ZNF503, PSG4, JMY, PPP1R3C, HMOX1
Column: pbio.1001945.s005.xlsx-Sheet1-ROS-Responsive_Genes_Pre-Activated_in_HMLE-Twist_Cells
Caption: HMLE-shGFP cells, 54 were already up-regulated in HMLE-Twist cells in the absence of treatment (**Table S5**)  ROS-responsive genes pre-activated in HMLE-Twist cells. (XLSX)  Click here for additional data file

Genes (1572): GCNT1, KCNG1, ANKRD36B, ERCC1, MAP1B, FIBIN, EFNA5, ILKAP, ZNF469, SULT1E1, PFKFB4, DNMBP, DRAP1, NRBP2, ZFYVE28, TTC33, SYNGR1, SCARA3, PAM, CRTAP, CHKA, CIDEC, TSPAN4, LAMA1, FKBP1A, OLAH, ETFBKMT, SYTL4, PALM, SCN1B, DHRS9, VPS28, SP100, BST1, CAPN5, NUMBL, POFUT2, ZNF274, NTN4, PHYH, ABHD5, ACSL1, CAMK2D, DOCK4, ZNF671, CCN2, PCDHB6, FAM78B, MTMR12, MAP3K5, ZNF266, SIM2, OGG1, CTSL, CYB561D2, SVEP1, MLF1, ZBTB10, NMNAT2, TMEM132D, HOXC10, THSD4, PRRX1, DOCK11, GPX8, NPR3, ASPH, ERFE, ZNF488, BIN1, NPTX1, LMNA, GYG2, RTL5, EID3, CCDC15, LACTB, SPSB1, SYNM, DOCK10, CDC14B, TMEM44, PMP22, TNNI3, HAUS6, SEC22A, PLSCR4, ARRDC3, METTL6, ARMC8, TGFBR3, NOVA1, PITRM1, CALCOCO1, CXXC1, USP32, GAL, FBXO36, ACKR1, ATP8B2, TRABD2A, TOX, MN1, PXYLP1, SEC24D, RASGRP3, RASA3, FGFR1, JADE2, GLYCTK, ITPRIP, SH3BP4, MAML2, OSBPL10, MOSMO, RBL1, NREP, KCNQ3, PCYT2, PEX14, PLEKHO1, MAFB, SYPL2, DDIT3, IQCE, C5orf46, ZNF233, PSG7, H2BC14, RRBP1, AXL, SAMTOR, LY96, CDH6, SHROOM2, ANKRD55, ITGB3, AKR1C3, THEM4, FABP3, FUOM, SYT11, HMOX1, DENND2A, LAYN, C8orf82, ECM2, PAMR1, MTBP, PODXL, RPH3AL, PBRM1, CSPG4, RNF24, WNT5B, DIP2A, SAR1A, HSPA13, PNPLA3, SBSN, CAVIN1, GFPT2, ABL2, SMCP, ZNF232, CD180, NTSR1, POU3F3, HOXA5, KRTAP9-9, PDLIM5, RECQL4, SLC16A6, SYT14, CACNA2D1, SLC47A1, POLR3GL, NRP1, PAG1, DPP9, FGF13, ZNF343, F2RL2, MICAL2, NPAS2, PRLR, STX1A, SLC35A2, SYN2, SLC16A4, CSH1, PLOD1, PROM1, COL1A1, CAMK1D, SH3TC1, DSEL, KAZALD1, C14orf132, SLC26A6, AIFM2, RPL10, GADD45B, AKR1C1, GPRIN1, MSANTD2, CPEB2, SLF1, RGS9BP, BOK, FLOT1, MMP2, DPH3, CNRIP1, JAM2, NDP, MTFR1L, MEGF6, SHISA9, MMP19, PRR16, SMIM29, AUTS2, EVI2A, HDLBP, THAP8, SAMD4A, IFT20, RIMS1, EFHD1, ARID5B, LOX, ABI3BP, LOXL2, SDC2, RUNX2, PRSS35, SCG2, APH1B, PDZRN3, SSR3, UBASH3B, HYCC1, ZFYVE1, NRN1, GALNT16, PRXL2B, PALD1, CMKLR1, SHOX2, ITGA1, TRAPPC10, SLC12A2, LRRN3, GYPC, SH3RF3, CYB5R2, BHLHE40, HEPH, TWIST1, EID2B, PRODH2, ZNF582, RGMB, MRAP2, CDK15, UAP1L1, COL10A1, PPM1M, CDH11, EMP3, AXIN2, TMEM50B, EHD3, PKNOX2, PXDNL, LPAR1, JADE1, SAP30, CCSER2, EPHB6, IRX5, RGS10, B3GNT5, FSTL1, ADRB1, ANGPT1, THY1, SRSF3, EDIL3, IP6K3, ZIK1, RIPOR2, SAFB2, HEG1, PPP1R9B, GPSM1, PCYT1A, ATOH8, ZNF354C, ANTXR2, PLP1, FIGNL1, ALAD, ARHGAP31, CD55, GALNT15, RGS4, LRRC2, SEC14L1, ARHGEF28, ATG4B, EPB41L1, P4HA3, NID1, SPARC, ARHGAP20, FABP4, ETV5, ELFN2, IL13RA2, TTYH2, NNMT, SHISAL1, SCLY, PBX1, GZF1, UST, ZYG11A, EMILIN3, LIFR, TTC21A, TWF2, RARB, HAS2, CFAP96, PEAR1, ZNF34, CATSPER1, SEC31B, KIRREL1, REV1, RPS6KA2, MME, IL1R1, MYLK, STXBP5, MTMR14, DTNBP1, PGGHG, CLMP, PLAT, MARCHF4, PAQR8, ZNF879, TRO, PDE9A, CRYGS, SCD, CLCN4, RGS7, FOXN3, SLC25A1, SCCPDH, ARSJ, GDF15, GRK5, RHOQ, MTSS1, JRK, NLGN2, HOXC6, ZNF555, KCNJ12, BDNF, NCAPH2, KLHL4, GMPPA, CALHM2, SMAD6, VPS18, NDUFB7, ZNF677, PROS1, ANGPTL2, CHRDL1, OLFML1, AHNAK2, ESM1, ZFHX4, VIRMA, ADAMTS5, RAPGEF3, PDGFRB, ORAI2, C10orf90, KCNIP3, IL33R, C1QL1, COL6A1, IFT27, SNED1, GLIS1, S1PR2, AMOT, WIPI1, LRRC49, EFR3B, SH3TC2, FBN1, FERMT2, RCAN2, UBXN7, ARMCX3, EVI5L, ZNF250, RBPJ, DPPA2, DUSP1, ZBTB38, KAT2B, ARRDC2, MITF, STARD13, CELF2, CABLES2, VKORC1, NALF1, RPL35A, AP1S2, CPA4, GXYLT2, KLHDC8B, NAV2, MYL9, RASSF8, DNER, SLC13A3, DLX3, KLHL29, TIMP1, BATF3, XRN1, METRNL, CPA2, TLN2, PPP2R3A, ABCA6, WNT5A, ZNF197, DKK3, TMEM131L, HOXB6, ST6GALNAC3, JAM3, FOXP1, EVI2B, DPCD, CDON, ZNF354A, GSTA4, ZNF442, TRPM3, ISLR, MEDAG, NUDT1, KLHL24, NID2, PAQR5, ISM1, LMF1, AGPAT1, SAMD15, CUL4B, IGFBP2, PASK, PLEKHG2, EDA, TCTN3, GPR176, AGAP1, PRIM2, ARL2, FBXL7, ALDH3B1, STEAP3, CLU, GHR, CPQ, TMEM230, LMCD1, CXCR4, PRUNE2, BEND6, EYA2, MT1M, LTBP1, ADAMTSL1, VIM, PLCXD3, PSAP, LZTFL1, MAP3K12, ERCC6, PLCL2, RPL15, SQSTM1, PPARG, HHAT, DLC1, FYN, DOCK3, ZGRF1, CLCN6, CYBRD1, MCM8, NFIC, NRGN, SMPD1, LPAR4, ZNF682, DNASE1L1, NECTIN3, ARHGAP24, TRPV6, TWIST2, ITGA10, NFYA, COPS7B, GRB10, CCDC85A, DNHD1, APCDD1L, ZNF346, MAN1A1, SLC26A11, WFDC3, DACT1, ZNF251, RGS17, SYDE1, FOXD1, COL12A1, RAP1GAP2, DENND3, PITPNC1, TMEM255B, OGA, CIB2, ZNF569, MPP4, SLIT2, SESN3, PANK2, ITGBL1, ISOC2, ATOSB, SAMD5, HOXD3, CYP2R1, CGREF1, EPHA4, PSCA, SPATA6, KHDRBS3, SLIT3, PCDH18, PLAAT4, TSHZ3, ZNF256, C1orf21, RDH5, SNTA1, CENPB, ZNF570, PRR5L, CLSTN2, GPNMB, PLAAT3, CDKN1C, ST8SIA1, UHRF2, TRIOBP, INO80D, FAM50A, PGBD3, ENSA, CHML, PAPSS2, TNS1, DNAJC28, FAM110B, MICAL1, TNS3, PTDSS2, PHC2, PTPRH, AHRR, TCIRG1, PINK1, RANBP6, RBPMS2, FBLN5, CMTM1, MCTP1, CPED1, C1orf226, FNBP1, CDYL2, APBB1, ABAT, FPR1, DPF3, SNAP25, WDR1, AVPI1, CEP70, COL14A1, ACTG2, CD52, SULT1B1, RNF168, DCLK1, ZNF470, NEGR1, FAM167A, FOXP2, TBX3, ZNF711, PTGIS, ZNF43, CYP21A2, ASPNAT, CNNM2, COL8A1, FLVCR2, HDAC11, FNDC3B, FAR2, HIPK2, POC1A, ITGA7, IQGAP2, ASTN2, DZIP1L, VSIR, PSG1, ROR1, B4GALNT1, CMKLR2, ASRGL1, FN1, KLHL22, MAP4, ZBTB16, MGP, MASTL, DET1, SYNGR3, SRGAP1, COLEC12, ZNF253, HDAC4, MROH8, ZNF415, DDAH2, RTN1, PMM1, SRGAP2, TLX2, GREM1, TCF4, DNALI1, GSTM2, ST7L, ZNF709, HMGCS1, CYFIP2, PPFIBP1, ATXN1, ZCCHC24, ACSM5, UROS, TMEM220, CHN1, COL18A1, MACROH2A1, DPYD, P3H3, ZFP28, FILIP1L, CRYM, PCDH7, TRPA1, DGKB, PIGZ, NFATC4, TCEAL3, GFRA1, MYRF, ZFP82, POU6F1, C2orf72, MLPH, REPS2, CACNB1, TMEFF2, ANO4, ILK, SLC7A2, RIPPLY2, ERGIC1, ZMAT5, SLITRK4, COL3A1, PXK, CST2, CDH4, GOLIM4, PTGER4, SAR1B, DAP, IL21R, CCBE1, HHIP, ID2, KLHL9, ADAM33, TBC1D20, TMEM158, PGM2L1, GPRASP3, TLN1, MAF1, SIX2, ZNF441, ETNK2, ADM, ME3, CPT1A, SERPINE1, PLPP4, TBX18, KIF5C, SIX5, REEP2, SLC4A8, FBXO10, KCNMA1, CD44, RFLNB, PLCE1, AP1M1, CEP15, TRIM3, CPVL, CCDC190, EIF4E2, AAMDC, ENTPD6, LRCH3, BACH1, WFS1, SMC4, WWC3, ENPP1, CHST10, IGF1R, MAVS, TLCD5, ANGPTL4, ANTXR1, HPS1, ITGB5, RUBCN, MAP2K2, DBN1, SLC16A3, WDR45, ANXA6, INSC, TCP10L, FNIP1, ADGRG2, ALDH1L1, RFC3, FCHSD2, SEC24A, STON1, PXDN, BRI3, NISCH, DPYSL3, AJUBA, INSR, NAV3, CRYZL1, MXRA5, CXXC5, MGLL, TSLP, OSR1, ZHX3, NSDHL, RHOG, SIRPG, PREX1, DNAJC6, HERC4, RNASE4, CACNA1G, ASPN, ADAM23, FBXO15, ITM2C, ENOX1, FHL3, ANKRD29, SRGN, P3H1, MVD, PKDCC, PI4K2A, PLEKHG4, LRP1, OMD, KALRN, PCDHB14, FGF1, AGTR1, HABP4, CHST7, SLC12A7, WIPF1, CNTNAP1, ANKRD30B, CNR1, MYPN, GNG12, GLIS2, NFE2L3, TMEM115, F2R, ARL8B, ZNF503, NDUFB2, CBLB, ANKDD1A, ZNF473, PID1, ZSCAN2, DGKD, OLFML3, ABCB6, PTPRG, CREB3L1, ZNF578, TPST1, ARHGAP27, SNX8, PDLIM7, FGF18, ADGRL3, DCLK2, FOXO1, MAPK11, MSRB3, ZG16B, TBX2, NR5A2, S100A5, SLC45A1, ADRA1D, PCBP4, SPX, ST3GAL1, LTBP2, ARL4A, SIX3, CST4, MSX2, PSD3, FRMD6, ZNF814, PTPRR, BAHCC1, BCL6, RNPEPL1, HJURP, EGR2, CDKN2A, EBF1, CENPI, NLRP1, NEU1, KCNJ2, SLCO4C1, PYGB, PCDHB16, PLAC9, STXBP6, CD151, SETBP1, CD33, KRTAP1-5, MTERF4, ZNF93, CDKN2B, FHL1, GPR19, GLIS3, ASAP1, GPRC5B, CSGALNACT2, BCOR, ARHGAP22, MYBL1, PRKAA2, PDGFRL, DTYMK, FOXG1, CAPN10, FGF5, LAMB2, TRAM2, SHANK3, TBXA2R, TIMP2, FAM114A1, SGCB, CD99, USP2, ENPP2, SPOCD1, FBN2, RAB6B, SARM1, ADD3, GSTM4, ZNF22, USP51, RBPMS, ADGRA2, ADAM12, ZNF502, DNAAF3, ZNF404, KLRC3, LRP3, LPXN, TNFAIP6, TMPRSS15, PIP, SLC16A2, ZNF300, PCDH9, ECM1, PPP1R3C, FGD5, HRH1, MYO1F, VSIG2, HOXB5, FADS2, HOPX, CCL26, AOX1, CDKL3, SLC38A4, ACKR3, PDGFRA, STK10, CNKSR3, LARP6, CLDN11, CD22, SMIM17, DPY19L2, MRPS18C, GLRX, ACOX2, ETHE1, TMEM86A, MAP3K14, GLI4, PIMREG, ZNF558, EIF4G2, FAM186A, ITGA9, WLS, ZNF891, FLNA, TIE1, HLX, DUSP4, FHIP2A, LHFPL2, AKAP19, UNC5B, ABCB8, COL6A3, SRPX, SLC14A1, COL28A1, BMERB1, CUEDC2, DNAJB5, P4HA2, TUBA1A, HS3ST3B1, SYN1, HDAC9, ARHGEF40, FRMD3, HGF, WDR53, NUDT11, CDNF, EBF2, FRMD4A, HIBADH, COL5A2, FAM89B, FGF14, FKBP7, CUZD1, WDR48, MFGE8, ZYX, PRSS23, RTL3, YBEY, TYRO3, HSPB8, FAM43B, GSPT2, LOC728392, PLEKHO2, OXTR, FAM228B, SALL1, DCN, ZDHHC14, DOCK1, MYADM, EPOR, BPI, SUSD5, PABPC5, RAB11FIP3, XPC, BRSK1, HSPA12A, RRAS, TIMP3, PXDC1, NEXN, ALDOC, GEM, PYCR1, DHRS2, TIGD6, PPP2R1B, CDH2, AGO2, NRG1, CBR3, LRIG1, ERC1, CALB2, CRISPLD2, ETV1, ZNF492, PSG6, DMRT1, GNAZ, GPR173, ZNF789, PCOLCE, CLIC2, GNG2, TXNDC15, CAVIN3, LRRC23, INPP5K, IGFBP4, SERPINE2, WNT16, CNPY2, MAP7, CNPY4, CDK5RAP2, RTL8C, ABCC2, GPR4, TLE3, TMEM35A, MAGI1, ZSWIM8, BNIP3, ERLIN1, C3orf18, STK4, SIPA1L2, TMTC1, MRAS, ABLIM3, CRBN, DCX, TLR4, PLPP3, PRAF2, POFUT3, NAP1L3, TBL1X, DAAM2, SHROOM1, SLC2A3, STXBP1, ST3GAL5, BNC2, AK5, GGT7, TLE4, RERE, ARMC9, RUNX1T1, SLC35E4, SELENON, TECPR1, ZMYND8, CA12, KLF9, PLPP1, HPCAL1, ZNF703, NATD1, QSOX1, TPM2, TMEM67, CADM3, SNAI1, ITGA5, TCN2, MAP1A, GAMT, LIN37, PLOD2, TRPS1, SIX1, GABRQ, HOXD8, DNAJC13, FBLN1, LRATD1, S100A6, MRO, RHBDF1, PCSK1, CA8, PDE4D, ACO1, TMEM121B, XXYLT1, CCN4, AR, ANKRD33B, ZC3H10, FZD2, NME4, DNAJB12, SEMA5A, ARRB1, SLC1A1, SP140, PLD1, LMLN, SGPL1, TFDP2, DAB2, KCNK2, KDELR3, ADAMTSL4, GALNT10, PRKCA, C2CD2, EVA1C, CPPED1, CACNA2D3, MMP1, LARGE1, PDK4, COL6A2, ZNF507, NAV1, GPR146, SGSH, RHOBTB1, RGCC, CEP97, SLC1A3, CENPV, SPOCK1, VSIG10L, MAMLD1, USP27X, TMEM120A, LRRFIP2, ADAM17, ZNF132, TGFB2, RNF150, COL1A2, PLAC8, AKR1C2, BCCIP, NEBL, CLEC11A, ARC, ANG, CD99L2, ZNF775, ATG7, MVP, HMGA2, ANKH, TLE2, TMEM100, LY6K, MRNIP, ADAMTS1, PRRT3, MCM10, TSPAN5, CHST2, MLLT3, HEY1, KANK2, QPRT, FOXRED2, COL4A4, TBC1D12, GAB3, ENO2, ZDHHC11, TEX29, NUCB2, IER5L, ID1, NCS1, APOD, CCDC80, SLF2, XYLT1, ATP6V0A4, STS, ARHGAP33, FAM171A1, DLX4, CCDC92, DENND5B, RAB39B, TACC2, GKAP1, PHF7, CREBRF, TNS2, CTTNBP2NL, HGH1, TXNIP, GSTM1, LRRC15, TONSL, CAMK1, ITIH5, SCN8A, AFAP1L1, TRAK2, RECK, RUFY2, ARHGEF6, BAMBI, SLU7, CLIC4, HEMK1, C1GALT1C1, PRKAR2A, GM2A, SKIDA1, MAGED2, TMC7, TP53I11, PLPPR2, LBH, RIOK2, PLCD1, ZNF852, SFXN3, RETREG1, ZNF626, STC1, SNX29, NAGA, CPA3, RGL1, GLI2, PIP4K2A, PTPRM, PRMT2IP, ZNF333, CDIP1, KCNG3, ACSS2, SOCS5, CAPSL, PLA2R1, TMEM119, TNFRSF1A, RNF14, GREB1, MGAT5B, ZNF575, PCDHB5, LHX2, RAB24, TNNT1, ROPN1L, SH3PXD2B, GIGYF2, DNAAF11, HES6, ZBED5, TGFB1I1, LYST, TXK, TRIB2, LUM, ZIC2, ANXA11, DRC9, WFDC10B, S100A4, GGT5, SERTAD4, SMOX, GNG11, CBX2, ZNF546, TMEM97, FOXF2, SKIL, ATP8B3, MOXD1, PARD3, MAGEH1, OSBPL6, DIS3L2, PRKD1, NR2F2, ATP6V1G3, NUDT16, RORA, GSN, ZNF70, ZNF568, DKK2, MICU1, BGN, PRELP, RAPH1, DUSP23, ARHGAP28, TMEM171, PTEN, FRY, HOXC11, SMAD7, PIEZO2, SPATS2L, HIVEP3, VASN, CLK4, ZNF506, DLGAP4, ZNF521, PLBD2, SH3BGRL3, ZNF385D, LRRC8C, LSS, SLC43A1, DYSF, LRFN1, EEIG2, TTLL1, LPIN1, FAM53A, RUSC2, MICU3, FAP, AFF3, IL6ST, ITSN1, PPP1R7, NR2F1, GAS1, ABI2, ADAMTS2, CTDSP2, TMEM98, FAXDC2, FAM114A2, GATA2, EPHB2, TOM1, ZNF844, JMY, ANO10, ADAM21, BBOF1, PPFIA4, LNPEP, PDE7B, IL11RA, FMN2, GIPC2, COL5A1, DDR2, PLCB1, SELENOP, RWDD2A, VSTM1, BCL2, DAPK1, SLC38A6, PECAM1, NRSN2, FAM24B, CXCL12, FAM43A, RFTN1, S1PR3, SCAMP2, JUN, IGIP, C1GALT1, LRRC75A, TMT1B, CHN2, SCN1A, GSTM3, SPRY4, ADA2, CITED2, PDE1C, DNAJB4, BICC1, COPS8, HAND1, ST18, PNMA2, CTSB, RNF182, RASSF2, GART, LETM2, HOXC9, FZD8, FAM13C, ADAMTS12, ACTC1, DIP2C, MPP2, ARHGAP6, MSX1, PTPRJ, CCL2, VLDLR, CDH18, TTC28, CHST12, SAP30L, SDK1, TUBB2B, GPC6, PSG9, SYNE3, POSTN, SLC8A1, ZFP69B, TPP1, ZNF697, RNF144A, SERPINF1, INSIG1, CDC42, EGR1, CEP19, ASMTL, PDGFC, HECW2, LYPD6, PPP2R2D, SLC49A4, NT5E, HEMK2, RPA1, ROBO4, EML1, ADAM10, PLXND1, ZNF614, VPS37D, POFUT4, CITED1, CDV3, ZEB1, VEPH1, ENHO, ABCA8, G6PD, STAMBPL1, LAMC1, RHEBL1, FZD1, LOXL1, DEFB124, NXPE3, EPB41L5, TMEM178B, TFPI, ARHGEF10, EPAS1, NEK6, ZNF347, ALPK2, PTX3, RAB30, SLC2A8, PSG4, BNIP3L, STK25, GPSM2, REM1, KLF12, BEX4, BCL2L1, PTGFR, NMT2, RAB8B, NICN1, RAD18, GLMP, SNX21, COL13A1, TET1, NUDT10, AKNAD1, IQSEC1, RBM24, ZNF880, GNA13, PDE4DIP, SV2A, FNDC1, PARVA, ZEB2, CHST3, PNRC1, KLF4, QKI
Column: pbio.1001945.s002.xlsx-Sheet1-Genes_2-fold_Upregulated_in_HMLE-Twist_vs_HMLE-shGFP_Cells
Caption: expressed between the two cell types, several of which were ROS and efflux-related genes (**Tables S2**)  Genes differentially expressed between HMLE-Twist and HMLE-shGFP cells. (XLSX)  Click here for additional data file

Paper: PMC4159113
